Source: Rummagene, which extracts columns of genes from supplementary tables. Genes are given as human symbols even where the study used another organism, and not in the table's order.

Genes (836): HAVCR1, FCAMR, SLAMF6, C1S, IL1R1, CDH2, DNAJC9, CRIM1, COX5B, RILP, MME, GFER, HMBS, THOP1, PAGR1, SCAMP3, MTHFSD, VASH1, FLRT2, CDKN2D, BAMBI, RNASE4, FGF2, FCRL1, ACAA1, FSTL1, COL18A1, PDIA4, CCL8, CCL18, THBD, GIMAP7, LY6D, HAVCR2, ADH1B, NUDC, TNFRSF10A, CBS, UPB1, GM2A, COX6B1, SHMT1, B3GNT7, MMP1, IL13RA1, IGFBP4, PRKAR2A, TGFBI, TXNDC5, CMC1, PDZK1, NAA80, TNFRSF9, DAG1, CD99L2, NPY, CIAPIN1, PTGES2, CA5A, AGRN, RBFOX3, IL12RB1, GGH, ERP44, NFASC, SPP1, MAMDC4, UBE2L6, MATN2, SMAD3, IL4R, FKBPL, MSR1, HSD17B14, CPB2, PTP4A3, ROBO1, PCBD1, KRT8, FABP1, PSAP, CRYM, PRCP, CTSZ, TCTN3, STX16, F11R, BCL2L11, APOC1, MOG, REG1B, FKBP7, SELE, RGCC, NDUFB7, ANGPTL3, YAP1, CD46, BCAM, FABP5, SCRG1, EPPK1, DNAJB1, LGALS9, AMPD3, BTN3A2, ASS1, SERPINE1, NFKB1, PARP1, CDSN, IL18, DCBLD2, LMNB2, VASP, ARSB, TXLNA, HSPG2, THBS2, CXCL17, HNMT, ECHS1, TGFBR2, SPINK6, NCS1, PCBP2, GIMAP8, FAM20A, CFI, ACY3, RTBDN, GCC1, FAM3C, GUSB, CA12, TGOLN2, UFD1, LAMP3, CD79B, IFI30, BCL2L1, CCL21, CLPP, PLAU, DFFA, SULT2A1, LMOD1, SLC27A4, PGD, DDT, RBP5, PLXNB2, TNFSF13, DYNLT1, VEGFA, FGFR2, MLN, PHACTR2, CDHR2, CCL7, SRP14, TRIAP1, NFU1, L1CAM, GAPDH, OGN, AHSP, TNFRSF14, DNMBP, GZMB, SIGLEC7, VCAM1, GSTA3, PRAP1, MARCO, PDCD5, CSF1R, ITGA5, CCDC80, IMMT, TALDO1, CLEC5A, MMP7, MAD1L1, GLRX5, JAM3, PKD2, NEFL, GGT1, CCL25, VSIG2, IGF2R, PECAM1, KLK10, CNTN3, PLAT, HGF, LAYN, SSC5D, EPHA2, BLMH, INHBC, MSLN, NAGPA, TFF1, CES1, CXCL3, TIMD4, AKR7L, CFHR2, FUS, CST3, LCN2, LILRA5, LGALS4, LYAR, TNFSF8, IL18BP, GOLM2, ESAM, EIF2AK2, MVK, LONP1, WASF3, PTPRB, SSNA1, FN1, CA2, CDH3, PER3, EEF1D, DPP7, VTI1A, CLEC6A, PALM2AKAP2, SIGLEC8, ELOA, MTUS1, LRCH4, AP1G2, CD83, PDGFRA, LGALS3, CLEC4D, LRP11, CKB, ERBB2, CHCHD10, IL18R1, IGSF9, CD302, MYDGF, ZNRD2, TNFRSF19, CCL16, SERPINH1, ACP5, TMSB10, PSPN, DNAJB2, OSMR, HSPA1A, LILRB4, NPC2, STK24, COL6A3, ALCAM, SIAE, CXCL9, PON3, DBI, CHGB, C1RL, CXADR, GFRA1, TARBP2, ACVRL1, SLAMF8, DLL1, CD274, MTIF3, SERPINA4, LBR, KHK, GPKOW, SELENOP, CCL3, DCXR, HNRNPUL1, SMOC1, SCARF1, CD300C, CD59, GLA, PI3, IL2RA, CKAP4, IFNLR1, IL6ST, SH3GLB2, CYB5R2, PKD1, TPP1, FAS, FTCD, ATXN3, GLOD4, DTYMK, NACC1, ANGPTL2, SERPING1, ORM1, SERPINB8, SCLY, CCL4, IL6, DTNB, CPPED1, CFHR5, HMOX2, MIF, TFF3, CD5, STAB2, CD74, PLPBP, MRI1, SNCA, PTS, CD300A, ARF6, MANSC1, AIFM1, BTD, LRG1, CXCL6, ADAM12, HDGFL2, SCG2, PPIB, RFC4, SOD2, COCH, ILKAP, FXN, CDCP1, FUOM, FSTL3, PKLR, CPM, SLURP1, VWC2, GLRX, EPHA1, IGSF8, KLF4, CD27, TFF2, CLEC11A, NBL1, ELN, RBKS, PGF, FGR, CFB, CC2D1A, SHISA5, SIGLEC1, NECTIN4, CD14, EIF4EBP1, SCARB2, OCLN, JAM2, SEMA4D, SORT1, DUT, HRG, CGREF1, AMBP, QPCT, SCPEP1, CREG1, PTPRS, PDAP1, ADGRD1, EPHB4, IGFBP2, SMPD1, FGF23, GGT5, BNIP3L, SERPIND1, CA1, PLA2G15, IGSF3, ALDH1A1, APOF, RIDA, CCL15, GPRC5C, PIK3AP1, SCARF2, FGF21, AHSA1, GPNMB, CD300E, CCN1, EDA2R, QDPR, VSIG4, SFRP1, FKBP4, PROS1, PMVK, PRRT3, LRRC59, MOCS2, SUMF2, CNPY4, CFD, BSG, NUCB2, GPI, PRELP, TNFRSF12A, STX4, REG1A, ENAH, LILRB2, BTN2A1, ADGRG1, ATRAID, TNFSF13B, ENTR1, SNRPB2, P4HB, CCL23, CIRBP, CSF1, ASGR2, CD38, IL19, IL12B, SNX15, CES2, CTSD, QSOX1, HIP1R, KLRB1, LAG3, ULBP2, CRHBP, TAFA5, SEPTIN8, PRSS8, FURIN, ADM, MAMDC2, CRELD2, NTRK2, CXCL10, CHRDL1, TYRO3, SMNDC1, PHLDB1, CCL17, PIGR, TFPI, FKBP5, MECR, ADAM8, COL15A1, CHI3L1, PALM, HEXIM1, TTR, EPS8L2, TIMP3, FOLR1, PTPRM, THPO, APEX1, PTEN, CRELD1, CTSL, MMP12, BGN, GUCA2A, HBEGF, LECT2, EDN1, GRN, TYMP, PODXL2, CANT1, EFNA1, CTHRC1, GLO1, TNFRSF21, CD70, SYAP1, NPDC1, BMPER, PTPN1, NCR3LG1, TFPI2, ITIH4, PGLYRP1, NRP2, ADA2, TPR, LRRC25, CD4, PHYKPL, TNFRSF1A, REG3A, LGALS1, SPON1, CCL27, DCN, PSIP1, TNFRSF4, NUDT5, GCHFR, TNFSF14, IL15RA, CSTB, CXCL16, COQ7, THY1, BAIAP2, NRCAM, HYOU1, STX8, ZHX2, LGMN, IGFBP7, PRKRA, CLMP, EPHB6, ADAMTSL2, SNX2, MAPK9, REG4, TGFA, TNFRSF11A, LPCAT2, SPRY2, HTRA2, HS1BP3, PTGR1, SPON2, NOMO1, MCFD2, CASC3, CCL5, SIRPB1, TNFRSF10B, CD48, LGALS3BP, ANGPTL7, SPINK4, RNASE6, SORCS2, SGSH, PRG2, SHBG, IL10RB, EIF4B, EGLN1, SDHB, CD248, LHPP, AKT1S1, F13B, CDH1, MERTK, CD276, DTX3, TNFRSF1B, C5, CXCL1, ADGRF5, PRSS2, CCN4, MTSS2, MAN2B2, PRKAB1, PSMG3, ASGR1, CPXM2, EFNA4, GLB1, COLEC12, FABP4, HPSE, CCL22, TNFRSF6B, ARFIP1, TF, ARSA, MPO, BACC1, S100A12, S100P, TRIM24, TBCB, IGFBPL1, CLU, PEBP1, TOMM20, ST6GAL1, ACE2, TNFRSF11B, GPR37, CHGA, FBP1, GOT1, PAXX, SDC1, ISM1, KLKB1, CHMP6, ANG, APP, ZBTB17, LAIR1, EFCAB14, RARRES2, CR1, CTBS, LDLRAP1, LTBP3, STC1, F3, ALDH3A1, METAP1D, LTBR, NPL, IL1RN, RTN4IP1, NECTIN2, NHLRC3, SERPINC1, SERPINA1, MEGF9, OSCAR, CAPG, CD163, PBLD, SERPINF1, DNM3, SPINT1, ACTA2, PSME1, NUDT16, RBP7, CALB2, PPM1F, ACOT13, KIFBP, PIK3IP1, LTBP2, HAO1, DDR1, CRIP2, BST2, ACYP1, CASP1, XG, DNPH1, IMPACT, KCTD5, CTSO, CALCA, TGFB1, B2M, MAX, DSC2, LAP3, CCL20, VSNL1, ADAM9, SERPINA6, PILRA, GIPC2, IL1R2, PDCD1, GSTA1, BAX, NID2, RTN4R, ACY1, CD300LF, TNFRSF8, APCS, OXCT1, FBLN2, SORD, LATS1, YARS1, ENO3, FIS1, IFNGR1, MRC1, AK1, IRAK4, CASP7, GP6, CD40, IL33R, CEACAM1, PAMR1, ANGPTL4, IST1, LILRA2, KYNU, HHEX, XCL1, GDF15, PTGDS, DCTN6, SIRT2, BRK1, FGA, DPT, HEG1, ABL1, GRHPR, GIGYF2, LGALS8, L3HYPDH, TSPAN8, ENPP7, WFDC2, DXO, CCN3, SPTLC1, ICAM1, PLG, KRT18, CRADD, GHR, CLEC3B, AGXT, NT5C1A, HJV, MZB1, PDCD1LG2, RNASET2, B4GALT1, ECHDC3, ADH4, GSR, TREM2, AHCY, KRT19, ATRN, PLAUR, CLEC7A, RSPO3, CASP10, LIFR, MAP2, SEMA7A, ITGBL1, RNASE1, NOS1, MDK, PVR, TSPYL1, TREML1, ANGPT2, TNF, ADAMTS15, TIMM10, ADGRE1, SCARA5, LRPAP1, ASAH1, PENK, DDAH1, SUOX, RELT, GPD1, PTPRN2, RETN, AARSD1, IL7, CEP20, POLR2F, SLC39A5, RNF149, GALNT10, CXCL11, HBZ, TIMP1, EIF4G1, SERPINA3, CD80, PILRB, CLEC14A, NID1, C1R, GADD45GIP1, TNFAIP2, DPY30, RBM17, GRPEL1, SEMA3F, METAP2, COMP, S100A11, ITGB2, ATP5IF1, ATOX1, COMT, AXL, CXCL8, WARS1, INHBB, PCDH17, SIGLEC10, VWA1, CEACAM8, TCOF1, CLEC1A, SPINT2, VEGFC, TREML2, GCNT1, SPINK1, DECR1, PLIN3, MESD
Column: 12916_2025_4539_MOESM2_ESM.xlsx-Table_S5-Table_S5_The_7_functional_modules_identified_by_WGCNA_and_mediation_effects_of_proteins_between_sleep_and_IBD

Genes (5): FAT1, PCDHGB7, ME1, ME3, ME2
Column: 12916_2025_4539_MOESM2_ESM.xlsx-Table_S5-Unnamed_1; 12916_2025_4539_MOESM2_ESM.xlsx-Table_S6-Unnamed_2

Paper: PMC12797352
